Paper: PMC6527683 (part 9 of 12)
Gene lists read by software from the paper's tables and supplementary files (Rummagene). Names were converted to human gene symbols, whatever the organism studied; row order is not kept.

Column: 41467_2019_9773_MOESM21_ESM.xlsx-Supplementary_Dataset_18-Supplementary_Dataset_18_Predicted_regulatory_effects_of_genes_SR__Th17_cells_r2_0_5
Caption: Supplementary data 18
Genes (1039): THSD7A, DCTN3, COL6A5, GIMAP6, MAL, SLC12A7, RCL1, WNT3A, KANK1, HNRNPA3, HECW2, MED7, TOX, CHRNA2, GET3, GJC2, CSK, GALT, IFRD2, NOB1, TAB2, BLNK, HHLA2, GCG, RAPGEF6, GATAD2B, NT5DC1, SPIDR, ELOVL5, EEIG1, OSMR, CSDE1, ZCCHC2, ITPKC, STT3A, PSEN1, KRTAP2-1, RBMS2, GNAQ, TDG, EGFR, NLN, NDRG4, FTCDNL1, MB, SLC3A2, MAN2B1, PSEN2, DDX51, SDHB, STARD10, USP28, KIAA1671, VAV3, MAFB, CCDC134, NFAT5, HSPB6, PAFAH1B2, DMRT1, TMEM179B, RORB, PHYH, ST6GAL1, ING3, C11orf91, WDR62, LHFPL6, PTCH2, CAPRIN2, CDKN2C, PROC, ANKRD18B, ABCC2, KRTAP9-1, RASAL2, MGAT4A, RPRD2, ANKDD1A, TPBGL, CCL20, CTDNEP1, WBP1L, TBC1D21, NCOA6, SUMF1, PTPRC, PHLPP2, ALDH1L1, RBMS1, PWP1, NFKB2, MAML3, TTC7B, SCAP, TMEM106B, RET, AZIN1, SLC35F5, CYP2C8, USP48, NGF, CD44, NT5E, KIF20B, SCN1A, CLEC18A, TTC28, LCE2C, CTDP1, PHACTR1, PREP, ALG10, PELI1, SIDT2, CCNH, COQ8B, MMP13, PITX2, CCDC196, CFAP206, NKTR, NCK2, N4BP1, XCL1, FAM174A, TCF7L2, SLX4IP, PANK1, CD180, PMF1, PDCD11, VIPR1, GLYCTK, ACAN, NME9, TMEM98, SPTB, MPO, MSRA, SUN5, IGFBP2, CSRNP1, FAT2, ZNF823, TAMM41, SREBF2, COL18A1, PRKCH, ANXA1, TXN, ZCRB1, ATXN1L, BBS4, SETBP1, LCE1F, ARHGAP15, CDH1, RABGAP1L, TWF2, UCMA, ENTPD3, PPM1K, LZIC, TNS1, CSF1, SPATA21, HGSNAT, ABHD5, ENO3, MPI, IL36RN, SAV1, ST8SIA4, POLR2K, IFT57, SLC4A11, LIPG, DNAI1, ABHD17B, BCAR1, EDN2, TRAK2, CABP7, HTR5A, ANTXR2, KRTAP17-1, ITGAX, NUP210L, LPL, PMF1-BGLAP, TSPAN12, DHODH, ARID2, CPEB4, COG6, REEP4, TFPI2, FRMD4A, OXGR1, TEX26, NPFFR1, EBLN1, PHEX, IPO8, IL11RA, DIPK1B, P2RX7, MROH5, ATG16L1, TNPO2, WDR64, B4GALNT3, BRF1, FAM219A, TMCO5A, KCTD21, FBXO31, CHURC1-FNTB, SETDB1, CYP2A6, SEC14L1, PDE4B, THOC1, RNF212B, SCN11A, COA5, ORC3, SRP54, PHYHD1, MTAP, MAP3K2, KIF2C, KRTAP3-1, MED21, SS18L2, HAVCR2, ZNF782, KRTAP9-6, CHD2, DNTT, MAP4K5, DNAJC1, KLHL25, MED13L, TMPRSS12, CEBPA, SPMIP6, PLCL2, SAG, B3GALNT2, ARHGAP33, ATL1, PRDM1, RNGTT, INPP4A, RPH3AL, PXK, DNAJC16, SSH3, CHST1, NEK1, CERS4, NUMB, RASGEF1A, SRXN1, C2orf69, LCE1E, LPCAT1, PTPN23, RNF11, ZNF510, CRISPLD2, SCG2, AP1G1, MPPED2, ART3, NPAS3, PPP3CA, FAM3D, TOMM7, ZBTB32, C12orf71, BBS10, TRA2A, TTC29, SUMF2, KCNK13, SEL1L, EIF2B3, MBP, RIC3, LMAN1L, SCAMP2, SEC23A, STX2, OASL, TNKS, SLC8A1, CCDC102B, OXR1, DMRTA1, ST6GALNAC4, TGFBR2, SV2C, FOXK2, GUK1, ESYT3, ARMC8, PSPC1, VPS13A, FAM107A, KRT33A, VPS37A, ATRN, TBX4, KLHL18, RPL17-C18orf32, MINK1, LCE4A, ATP6V1C1, LZTFL1, SLC16A12, PALLD, ATRNL1, AP1S3, SPARC, NCOR2, CD47, CS, ST6GALNAC6, RASD2, VWA3B, DAZAP2, ALAS1, RFT1, VWA5B1, B4GALT5, KLF6, RNF216, XRCC6, TTC21B, LRIG1, RBPMS, SLA, GCLC, POU2AF1, RIN3, TIFA, CHAC1, LMO1, DPP4, UCK2, TRUB1, PBRM1, NT5C2, CYP1A2, ARHGEF7, CEP43, UBE2E3, FOXF2, CPOX, MIA, DENND4B, AIM2, CLDN7, VGLL4, KLF7, PAX1, POLE2, MYO5B, POR, KRTAP2-3, FUT8, FLACC1, RPP25L, ITGA2, SLC37A2, GIMAP1, EPHX2, HTR3B, USP12, TUB, ZNF114, ABTB3, ARHGEF19, NPR2, ATG16L2, RAB3GAP2, GBF1, SLC39A1, PPHLN1, TEF, LPIN3, MRAS, DPEP1, SYK, VIPAS39, HTR3A, KRTAP29-1, TRIM72, SCAF11, ERBIN, ARHGAP22, GP1BA, COX7C, ACAA2, TTC5, PSMD14, TMEM161B, FCHSD2, CD247, NCAN, RPIA, UPK1A, SEMA4D, PLEKHG4B, PLD2, WDR83OS, MARK1, GOLPH3L, ARID4A, ATP10A, PI4K2B, PRR5-ARHGAP8, PARP1, NUPR2, NIPBL, GATB, HES1, MAPRE1, UBE2G1, CHIT1, ZKSCAN7, NINJ2, MSMP, CHRM1, GLT8D2, KLHL40, TTC39B, CFDP1, PCF11, BCL2L13, TMPRSS11A, ROBO4, ADORA3, STK4, CNPY1, WDR82, SDCCAG8, ZCCHC14, RPL36AL, CASP8, AQP9, ARHGAP26, AUH, ATP8B4, GEMIN2, NPY, SEMA3G, PVALEF, GOT1, PFN1, SLC27A2, ADIRF, ETHE1, EPS8L3, C1QTNF12, ATP6V1G3, ITGA6, MBD5, DSCC1, ANKRD42, IL38, MYO1D, SFMBT1, TSGA10, AGPAT4, COL11A1, NKX2-2, UBE2J2, SYT6, NMU, RGCC, ZEB2, PHB1, OBSCN, TOMM20L, SNCA, TTC39A, LCE3A, RNF19A, GPR12, NAAA, IL10RB, STK31, GRIK3, KIF26A, SLC9A4, ACOT11, TNFSF11, CEP170, GARIN3, IL18RAP, KYNU, KLHL38, ENSA, TNFRSF13C, TANK, PIK3R1, PSMC1, MAP1LC3B, MRPS5, NQO1, LTBP4, SLC39A10, ATXN3, PREX1, IL36A, ZNF791, C1orf185, IL6, CCT6A, GORASP1, TAF6L, ZMYND8, FAM241A, JUNB, PLEKHO2, INSIG1, PTPN1, INO80C, SSH1, FBXO42, ZNF652, PCBP2, HIC1, FYCO1, ISG20, ARL14EP, PHF23, ANAPC4, TAT, CPLANE2, JAK2, IER5L, SYN2, DIAPH3, LCE3E, DPT, ABCA6, HNRNPA1L2, PRDM6, ITPKB, FOXO3, FAM177A1, ELP6, SH3BP2, ZNF608, IGFLR1, PRR5, SLC35A1, FAF1, CHURC1, PTEN, CUX1, SLC1A6, ENOX1, TRIR, SCTR, CSNK1G3, NFATC1, RPP14, NOXRED1, INPP5D, PARP2, ZBTB16, SETD2, CTSV, YAF2, ABCA7, KCNE3, DCP1B, NREP, BTBD19, MED15, PSMA3, DIRAS2, ARMH1, ATP13A2, ANKRD33B, TNFRSF11A, DLL4, MGAT5, PRKD3, PUS1, DNAJC13, SSH2, FCRLA, TMX3, ATF7, TK2, LGI3, OPALIN, PIEZO1, ZDHHC7, TCF15, COLEC12, RNLS, PKD1L3, TMEM244, ITCH, ITGA1, KDM3A, FOXC1, VWA8, SPTLC1, AP1B1, SPAG1, CCND2, RBMS3, TIPE3, FBLN5, IL21, ALDH1A2, SGSM2, EBF2, NR5A2, MEF2C, PIGU, CTTNBP2NL, GNA14, KLHL29, HIP1, TRAM1, CPNE7, KLF10, ITPKA, CFAP53, ZNF490, CXCR6, NALCN, ZNF821, BUD13, PLCG1, R3HCC1L, KIAA0319L, DYM, SYT4, IGF2BP3, STAU2, CD59, USP42, TOP1, NIN, AKAP11, ITIH4, DCUN1D5, DEPTOR, GIMAP2, PCNX1, MTMR7, PNRC1, ITPK1, ARHGEF3, SH3GLB2, IL36B, SPRED1, CEMIP2, ARF1, BLTP3B, CERKL, PGAP1, USP3, CRB1, RPH3A, ZDHHC2, SYT13, WWP2, ULK3, PROSER3, MEIS2, TMC2, UBE4B, EGLN2, TLR9, TSPOAP1, CADM1, OR11H4, C2orf66, RUSC2, PPM1M, UST, SLC18A1, DNAH1, SCMH1, CHAT, HNRNPUL1, PARP11, TAOK1, HINT2, LIPT2, CTSS, APOA1, POLR3H, PTPRM, SIGMAR1, ZNF197, NKX2-3, NACA2, NRROS, PALM2AKAP2, HSP90B1, TTC21A, ADAMTSL4, XRCC1, GSAP, DDHD1, PLCE1, CNTFR, IBA57, ASPG, TF, ITPR1, SMG6, FRK, CTNNBIP1, KCNS1, ACTMAP, STK38L, RHOD, AKIRIN2, SLC7A10, GRPEL1, AKAP13, ULK1, NT5DC2, ERGIC1, ACSM6, SLC9A2, DYRK2, KIF5C, SP5, LIN37, EIF2AK3, MPHOSPH8, KLF3, PPP2R2A, DLGAP4, DNAAF9, GATD3, GAD1, SEC22C, RTBDN, ITK, ICOSLG, POU6F1, MARVELD3, NBEAL2, INSYN1, IQSEC1, PRPSAP2, CNOT1, SLCO4C1, IFNAR1, MRPS31, EXOC2, FAM167A, LRRC8A, TRIB1, AGBL4, KPLCE, RELCH, GLS2, LCE3D, ZSCAN20, FBXO45, SPR, LIN9, ERCC6, CD320, BOD1, CRLF3, FBXW9, STARD13, CORO1C, IL1RN, LAT, CEP120, CNOT7, IFI16, PBX4, LCN6, SLC7A8, DDI2, JPH3, SPHK1, NCOA2, CR1, AP1AR, ABCA9, UBE2W, SDF4, GIMAP1-GIMAP5, TBC1D10C, MON2, IQGAP2, SGMS1, TMEM26, ANXA13, ECRG4, BLOC1S6, TSPAN2, TRIM33, TFAP4, FAM219B, MMRN1, ARAP1, IST1, TDRD3, CDC42SE2, CCDC12, KIF2B, SLC25A44, CHD7, STK39, CNOT2, GATAD2A, PSENEN, PTPA, A3GALT2, CNTN1, ANKRD10, ATP11B, TMPRSS11D, EP400, PPP4R1, HEPACAM, TEP1, PDE4D, SLC4A10, USP15, CDKN2A, CPLX3, KRTAP1-1, COMMD7, RBM33, CPSF6, CACNA1C, MARCKS, ENHO, BCL2L14, PHOSPHO1, TGFB1, LRRC41, SLC19A3, NUMBL, FNIP1, STN1, GPR33, PAPLN, POLR2G, C1orf35, FRMD5, ITGAM, CCDC150, KLHL22, CCR6, IL18R1, GLIS2, NAP1L1, SCARF2, RBP7, NCOA3, TAF4, ABHD6, PDK1, TOPBP1, SDAD1, HIVEP3, EXO1, RAB15, KRTAP9-2, NMNAT1, DOCK10, ATF1, BAZ2B, PCGF6, SIRPG, ESCO1, CSGALNACT2, DIP2A, NABP2, UBE2O, ABRA, STOML3, GMIP, AAR2, ZNF850, NUBPL, SSBP3, HOOK2, ANKRD44, PHC2, OPCML, RNF41, RGS6, PHKG1, EDNRA, SPECC1, IWS1, CMYA5, TG, EIF1B, INA, L3MBTL3, CCDC97, PAX7, ZCCHC4, RARS2, IFNGR1, CYTH3, KIAA0040, GPR15, MLLT10, TOPAZ1, COX6B1, CHRNE, TMPRSS3, SCYL2, TBCE, TLR10, WDR83, CYP19A1, VAV2, AGO2, KRTAP9-9, KCND3, BCL2, OR7A17, ARID3C, BEST4, MFF, FOCAD, NEDD9, TOB2, KDM2A, LMO2, PRXL2C, LCP2, MCL1, ATAD5, KRTAP1-5, LRR1, KPRP, RNASEH2A, CA12, FREM2, EPC2, STIMATE, OR7C2, LCE2D, PHF5A, DHPS, DIP2B, PHF7, ZPR1, ZNF74, GTF3C3, MRPL55, CSF3R, PTPN11, PRICKLE1, SIK3, FBXO3, CPED1, RPAP1, MAP3K9, GTF2E2, RPS8, CHCHD2, ACSF3, SNRPA, RDX, SND1, PRDX2, SNCG, CDH3, DENND1B, COX5A, SYT10, RFPL4B, SNX14, KMT2B, KRTAP9-7, SLC9A8, BEST2, ZC3H7B, STIMATE-MUSTN1, QTMAN, ZZEF1, WDR48, KRTAP3-2, SLC6A12, STUM, GADD45G, CUTC, CARD8, ZNF445, CROT, FDX1, TDRD9, RNPC3, STON2, UQCC6, NUDT14, IKZF2, TOM1L1, TBC1D14, FAIM2, IL23R, TRAPPC6B, ELAVL4, MAST1, KCNMB4, SELPLG, EMX1, CASP10, ZHX3, ACAD11, TRIP11, KLHDC1, RPL37A, RALGPS2, SLK, RPS6KA5, DNAAF2, CADM3, CR1L

Column: 41467_2019_9773_MOESM25_ESM.xlsx-Supplementary_Dataset_22-Supplementary_Dataset_22_Predicted_regulatory_effects_of_genes_NR_Lung_r2_0_5
Caption: Supplementary data 22
Genes (1615): ANKRD13C, STX6, FSHR, GPCPD1, NUP98, SNX19, TARBP1, TENM2, GRK5, KIAA1217, GRIK5, HSPA14, KLF9, ZNF16, QKI, BTLA, SPDYE3, CD2AP, CYFIP1, GALNT2, IMPG1, PRIM2, FGG, CARTPT, MMP11, ZBTB43, ANKRD33B, C10orf105, DHX35, CHRNA6, USH2A, ZNF770, TRPM3, NEK2, HMGN3, MPV17L, BTBD3, CASP3, ARHGEF4, C3orf49, SLC22A23, HS3ST4, MYO16, AKAP1, MRPS27, CHD9, GIT2, LRFN5, CLSTN2, NECAP1, IRF6, CIDEA, TRPM1, SHISA9, CLDN20, DIP2C, MED13L, PDE1A, EDAR, TMTC2, WNT10B, UBXN2B, ENC1, PTPN7, CCDC59, DAPP1, DUSP19, ZNF366, PARN, DCP2, AKR1C1, FHIT, NME2, ZHX1, CIMIP1, THEMIS2, SV2B, OSBPL10, ZBTB35, FIP1L1, ATG4B, DNAJB6, LRBA, GJA1, MSTN, TCF12, SLC10A2, AGTPBP1, KCNS3, KAT6B, LDLRAD4, NOCT, LY96, LDAF1, ZNF724, EPHB1, DYNLRB2, LTBP1, CACNB3, FHDC1, HEPHL1, SMAD3, BAMBI, TMEM266, TNFRSF21, ATIC, PRKACG, HK2, C14orf132, TAFA3, LCTL, SLC35B4, ZSCAN32, METTL15, CPA3, ARC, RAPGEF5, C12orf76, SLC5A8, OSBPL6, CELF4, DNAJA2, IRX6, NIM1K, PTPRZ1, PHACTR3, SCEL, KAT2B, CD180, LHX8, ELP1, TGFBI, SHISA3, MYO3B, ADAMTS2, TUBE1, ZNF737, DHRS12, SLC6A9, DRC9, REP15, E2F3, EFNA5, GNAL, SH3BP5L, AFF3, PRTG, TRABD2B, AKAP12, APOH, ASAP1, ELF2, SLC30A1, CRACR2A, PRKG1, DTNA, SYNE2, TVP23C-CDRT4, PRKACB, IGLL1, CAMK1G, BEND6, RIGI, GJD2, BANF2, NOAZFP, PLXNA4, CSMD1, DDR2, SALL3, NCKAP5, KCNH7, CEACAM6, RAB18, OTOGL, GCLM, DNAH3, C6orf132, ID4, TMEM18, FBXL4, RAPGEF2, IFT54, EPHA7, SMIM21, CCSAP, TMPO, ST6GAL2, RAB27B, LYG2, ZBTB34, ICA1, SLCO3A1, NECTIN3, SLC60A1, DGKB, HRH2, KCNQ1, C2orf68, TCP11L2, TMEM127, CHRNA10, PPFIA1, MYO5C, CTSC, DGUOK, PLEKHG7, DIPK1C, RAB12, ANKRD17, PAK4, IGF1R, CLHC1, ZSCAN21, ERC2, ADAMTS1, CHST9, NLGN1, BIRC6, STC1, CDK5RAP2, DDX60L, SLC35D2, PTPRT, TMEM131, CCND1, MSX2, NANOS2, MSH6, NRP1, WNT5A, BUD23, LHCGR, C12orf56, CRB2, RASSF3, TCL1A, ACYP2, CEACAM4, GIPR, FBN2, TMEM38B, NOA1, TSPAN14, ARHGAP10, ST7, UTP14C, TOR1B, NUCKS1, FAM3C, C16orf82, XRCC5, ANP32D, CCDC184, XPNPEP1, KCNIP3, TSPAN3, SERINC1, AZGP1, PTPRM, ENPP1, GRIK4, AQR, HSF2, PRKCB, SOWAHC, ADGRB1, NAALADL2, METTL14, GALNT18, SYT4, WNT2, CHCHD10, CDK14, NUP35, ZFAND4, ST18, ARF1, CIROZ, CEP41, COX10, ZNF641, CNDP1, SLC5A11, OSBPL5, OPRK1, CREBBP, STAC, RUNX2, RPS3A, XKR8, ADGRF4, MOXD1, DDIT4L, SNX24, ST6GALNAC3, ZNF254, ORAI1, MSI2, PLET1, BPNT2, PCLO, MSANTD3, ZSWIM6, PAPOLA, ERAP2, XKR6, THSD4, CD109, GINS4, UNC5CL, MCM7, SLC36A1, CNPY4, SNX18, SH2D4B, AKAP19, AKR1C2, KCTD12, TES, EPHA3, PTCD2, KIAA1614, MUCL1, SYNPO2, UPP1, ZNRF2, CTSO, PCDH18, RANGAP1, WDR31, FAM110B, C12orf75, LAMTOR4, ZFPM2, VPS13B, CD164, SQOR, POT1, PDE7A, ANKRD1, GRAMD4, SLC24A2, FOXD3, PTAFR, SDC3, NDUFAF2, MAGEF1, BRINP2, CAMK2D, GLI3, FIGN, OR52W1, GLCCI1, CCDC61, SIPA1L3, SHLD1, LPAR1, PAG1, SKOR2, VIM, OR4E2, G2E3, SENP1, RMDN2, AGTR1, ADPRHL1, DAPK1, STX18, CACNA1E, THSD1, RBFOX3, DUSP5, MXD1, NOVA1, RESP18, ZHX2, STMN4, MYOM2, BTC, ATG3, TWIST2, DAB1, NRSN1, NSG2, CCL8, STON1-GTF2A1L, TMSB10, LRRC8C, SFRP1, ALKAL2, ARHGAP24, PLEKHG1, OTOR, MGLL, ZNF474, OR10AD1, TLE3, ALB, NOX4, PKD1L1, LTBP2, YBX3, COPRS, MYO5A, SLFN13, SLC24A3, MYH13, LAMTOR3, SYNJ2BP-COX16, CCL11, PARVG, UTP6, PRKD1, ZNF692, PARVB, GUCA1A, IL15, KCTD8, NBAS, DNAJC12, TMC3, HS3ST2, ERV3-1, AP3D1, LRATD1, FRAS1, LMNTD1, TSG101, PREX2, LRRC28, DIS3L2, PRR15, UBE3D, MAT2B, RPA2, MYPOP, FLT1, TCF7L1, CLNK, SLC26A4, RND1, CACNA2D3, METTL3, AREG, TNNI3K, COL19A1, STX7, ERN2, PLS1, ZNF618, C9orf40, ITGB5, VRK1, RSU1, PGM1, DTYMK, STRBP, CDH23, CXCL14, LAMA3, MYEOV, SEMA3E, WDR72, TMEM212, GYG1, OR2Y1, SOX11, DNAJC5B, UTP20, TNC, TMEM86A, MAP10, ADAMTS3, TIMP3, SYNJ2BP, TTC23, IGFL3, MGST1, MISFA, SLC14A2, KHK, KHDRBS3, FBXO8, CLXN, ST6GALNAC5, CDK18, TMBIM6, XXYLT1, INPP5A, PAX5, HACL1, EHD3, LRCH3, CDYL2, KIT, OR52R1, GPC6, XRCC2, KY, IGSF21, METTL6, TMEM245, ADAMTSL1, AGBL5, KDM2B, KLHL2, MKI67, ZNF280D, TAFA1, MB21D2, TUBGCP3, ITGA9, PIK3R5, LMLN, GJC3, TUNAR, SOX12, PCDH20, WWC1, NCKAP1, VPS37D, MIMS1, PUM2, ZNF85, PTPRD, REV1, SOX17, TEX10, IGFL4, CFAP144, CELSR1, FAM76A, ZNF730, KATNAL2, SYNRG, CYB561, C7orf33, RGS17, UNC5D, RAD51AP2, ABCA12, CUBN, ANKS1B, NLRP5, AGAP1, CKAP4, MYOM1, TBC1D4, RPRD1B, ARL4C, SUGCT, SRSF11, POLR2B, ZNF451, IRX5, CCDC190, DCLK2, ISM1, LRFN2, EFCAB7, FNDC3A, CCDC69, NFYA, NMUR2, ID2, SLC25A47, ABCA4, IGFBP3, NPR3, SEMA6D, PPP1R12A, TSC2, RELN, LRRC40, ENPP6, CACNA1B, ARL4A, ZNF92, CCDC60, ADAP1, B3GLCT, L3MBTL2, SLC39A11, ACKR3, PRLHR, TBK1, WDR7, RARB, UACA, PDZD2, LCA5, ALG6, GRIN3A, FGF12, H3-5, HSPB3, ZNF678, PROX1, FBXO11, SMAD2, TGM2, ZCCHC3, TSNARE1, KRABD2, PPP1R1C, COX19, C11orf58, ONECUT2, PAQR3, GJB5, SMOC2, CCDC185, OTULIN, RBM19, FRG1, LGR6, RNMT, WNT3A, PCSK2, ZFAND2A, PLEKHM3, SAFB, ZNF331, ANK1, CTNNA3, PGLYRP1, KIAA1328, COL12A1, SHANK2, PTPRG, SDR42E1, PLAC8, DOK5, ST8SIA5, TECRL, SMNDC1, NOL4, TECTA, VPS8, UBE2E2, TRIO, ANXA3, TP53BP2, SMYD2, MYLK, SIX3, ABCA1, SMPDL3B, CNIH3, TRIM4, HPCAL1, DENND4C, ACTL7B, PAK1, SMIM19, ZBTB20, B3GAT2, ZIC1, NDUFAB1, CDK1, CGREF1, CPO, MAPRE3, ASPRV1, OLA1, UBE3C, NEK5, NPM1, TRDMT1, PRDM7, SUV39H2, ZNF718, FERD3L, BLVRA, SLC4A3, ARF3, TFAP2B, USP31, NBEA, POLR2M, PRMT8, KCNQ5, PLXNA2, GPR158, SLC14A1, CCBE1, GRHPR, KCNU1, MED6, MYO3A, ANKLE2, SH3BP4, CHL1, SAMD8, ZNF100, AGFG2, APMAP, LRAT, CMIP, ARFIP1, ELK4, TBXT, C22orf23, USP47, TNPO1, SC5D, TSPYL5, TMEM117, PDLIM5, TMEM272, TEAD1, CHP2, SEC24D, TINCR, FXN, LRRC7, SIPA1L2, MAP1B, NT5C1B-RDH14, MKX, EDARADD, MROH5, GPC1, CTNNAL1, INO80D, PLEKHF1, SREK1, TNFRSF13B, CDC42BPA, SPATA31E1, SLC45A3, EIPR1, CCL28, PAX2, SOX5, ADCY6, PBX1, SRGAP3, CDH6, SIGLEC15, IMMP2L, TPGS2, PHEX, WNT1, TTC27, UTP25, AJAP1, TAF8, RGPD6, GSDMC, MBOAT1, CLDN5, TAFA4, MRPS24, PPP1R21, DIPK2A, BICD1, ZFYVE28, BMP7, PRDM2, TJP2, TCF4, TTI1, DNAH14, MSRA, USP7, FEZF1, TMEM74, MAPKAP1, GBA3, NKX6-1, PLCB1, CA10, CAV1, TAL2, CNOT11, CPVL, OR52A1, VEPH1, RGS3, CYRIA, SLC17A5, GLTP, SLC31A1, PRKCA, KICS2, VPS39, PHIP, CCDC39, NVL, DESI2, INMT, EMSY, EP300, CPA6, TMEM229B, TMEM169, PEAK1, SOX1, SERPINI2, TDRD5, SLF2, PTGES, TANC2, CHMP2B, MRPS35, ERCC8, RC3H2, RSPO1, CDRT15L2, GRID1, MAST4, NPC2, NR2F2, RGS9, KCNA4, JPH1, ADCY5, SNCAIP, FLT4, KSR1, PLA2G4E, TUBB6, ADAMTS18, ANGPT1, SIX2, MSRB3, RNF130, NRG1, LECT2, LIN7A, RORB, RAB23, MFSD1, PRXL2A, MYL12B, BCL9, ADGRL3, OPRM1, MTFR1, ELOVL7, PTPRU, DAP, KIAA1958, OSBPL3, AMN1, DYNAP, TAAR6, FRMD4A, MC3R, MRGPRX2, KIAA1586, NEDD4, EIF3H, FSTL4, CNGA4, MEF2A, RNPEP, FYN, PLD1, COL6A3, MRPL19, ADCY8, DDX10, EIF3E, ALX4, URGCP, CHFR, EPCAM, TIMM17A, FAM163A, TMED7-TICAM2, FBXO46, GABRG3, PAPPA, ANK3, PRR23E, OTOS, CNTN2, QPCTL, EPB41L4B, SELENOP, CEP112, TMTC1, SERPINB6, TBC1D22A, CTSL, CRHR2, BAAT, HTR7, APPL2, TBC1D8, MGMT, GAK, ARHGEF15, KIAA0825, IQCJ-SCHIP1, POU3F1, TXNDC9, SLC10A1, FOXA2, OC90, CNTN3, ROS1, STPG2, TFAP2C, XDH, TPRA1, NRSN2, TRIM35, REST, DPYSL5, ZNF3, MICAL1, FMN2, SEC31A, DNAAF5, HS3ST3B1, GEMIN5, SOX9, ALX1, COL2A1, TWF1, COX16, ZAP70, XPOT, CTTNBP2, MRPL15, PLEKHA2, FAM107B, TNS3, NALF1, OR2K2, MEX3C, TIAM1, PRDM6, NME1-NME2, CHRNB3, HACD2, FILIP1, MCTP2, LNX1, HDAC7, IER3IP1, SNX5, DKK1, NRG3, HMGCS1, ELK3, HNRNPLL, EEF1A1, EPHA4, MOB3B, PSTPIP1, IFT38, GUCY2C, SP3, SPOPL, AKNAD1, WWC2, GRHL2, CNIH4, ROCK2, GSG1L, ANKRD28, FGF18, PSMB7, DDX60, TM4SF4, HS1BP3, ARL1, CHRM2, ARPC4-TTLL3, BICC1, SGPP1, RBFOX1, GRIP1, CCDC91, CD200, TAS2R7, SNX29, MXD4, SIM1, LILRB4, CHD8, MICU1, NOX3, ARHGAP17, MRPL57, GLRX3, WSB1, CNTNAP3, HNMT, SEC16B, ITGB3BP, UNCX, TRPV4, TNFSF13B, SAMD13, TMEM184B, CEACAM3, FGF10, RDH13, INSC, CASP12, HS3ST3A1, ATP7B, NOVA2, MAGI3, CYSLTR2, ZNF429, UBE2E1, WARS1, NCKAP5L, DEPDC1, OR51F1, CDK6, PCDH9, ALG11, CYP2W1, MCPH1, GRHL1, ANKH, CYS1, AK9, COX7B2, ARB2A, ZNF250, MAGI2, IRF2, ST8SIA3, DCLK1, HEY1, TIAM2, FBXO24, BMERB1, MCU, CAV2, CHN1, MDGA1, SFXN1, CCDC40, MLXIPL, CSNK1A1L, MEX3B, UEVLD, SLC6A15, GDAP1, MORN3, SLFN14, TBX3, MRTFA, RB1CC1, MATN1, POU3F2, IYD, TAS2R10, TCERG1L, FMNL2, TBL1XR1, NTN1, CDH2, ATP2B2, EMC2, NKAIN2, VRTN, SYT10, MYBPC1, DUSP26, UQCRC2, MKLN1, PLPP4, GOLGA3, DISP1, GTPBP10, AP4M1, ANXA4, HERC4, EBF3, GAD2, DUSP14, RXFP2, NRP2, UBE2V2, C11orf87, RASSF9, RPL26, PMEPA1, COQ2, MC5R, RGL1, NTM, FSCB, EVA1A, SOBP, NOL11, MBTD1, STMN2, RESF1, PTHLH, TAF6, KLF7, SYNE1, IGSF11, ZKSCAN1, RRM2, ART1, SCFD2, TIGD4, KLF4, ANKRD50, CLIC5, FAT3, RASEF, C3orf38, MIS18BP1, LRP2, SPOCK3, PCSK1, OGFRL1, CDNF, RIMS1, ALKAL1, RAB5A, RUFY1, PRR4, ROR1, LAPTM5, CTTN, SEMA3D, POU6F2, TRPC1, CBLN4, CRNKL1, CEACAM5, GAS7, UBFD1, RTN4, PODXL, SOX6, NCR2, FOXP4, CREG2, HAPSTR1, ADGRG6, PGPEP1L, MRPS30, THBS2, PDGFRA, OR51V1, MLLT3, BDKRB2, SEMA3A, SEMA3C, ALG10B, CCKBR, TRAP1, SYNDIG1, CLEC4E, RHOB, HGF, SYNPO, LILRB3, SAFB2, DAD1, MPRIP, EIF5B, TTC9, IFI6, TCHP, DCBLD1, NEK6, TRPM6, GAL3ST4, SERPINB9, EFHB, PLCG2, NIPA1, PBX3, ZNF385D, LDHAL6A, CAST, TYW3, TTLL11, RSPO2, ZNF117, PTCH1, GAA, GP6, DYM, ARHGEF10, KIF2A, DKK2, ART5, LTA4H, TAAR8, NLRC3, CDH4, POLR1F, KLF11, LHX2, MTHFD1L, PSD3, SERTM1, NYAP1, YIPF4, NPIPA7, KCMF1, C6orf118, LCORL, BMP2, DNAH8, MCHR1, PGBD2, STK32B, LHFPL2, TRERF1, FKBP11, VPS41, ATAD2, LYZL1, CSGALNACT1, SNTN, GRB14, SOHLH2, NEK3, KRAS, NEBL, C11orf42, GRIN2B, SGCD, PARD3, SMC5, SPTLC3, SLC27A6, CNOT4, NKX2-6, AAK1, AFP, STK25, WDR25, NOS1, SPINK2, INTS6, ZNF385B, CDH8, SFXN4, THSD7B, AKR1B1, INPP4B, GABRA4, ZCCHC7, UBL3, COPS3, COLGALT2, VWA3B, EYA3, YIPF7, GPER1, MYL12A, SETBP1, LRP12, COX18, BRD10, CDIN1, NPBWR1, ANXA1, MRPS28, SPMIP11, HSD17B7, HDGFL1, ST8SIA6, PXDC1, GM2A, AGT, SMAD7, LYLDT1, SLC25A21, SYN3, PTBP3, SPIC, CAPN8, SLIT2, PLK2, CHST15, COMMD6, ACSS1, CBLL1, HACD1, CAPN2, NUDT7, ACP7, SLC22A3, LURAP1L, PEX2, ODF4, PTCHD3, PLCB4, TEKT3, EIF4E, ICOS, OPN5, PKHD1, SLC44A5, CLDN12, FAXC, C7orf25, NCS1, NIPSNAP3B, RABGAP1, LEKR1, HDAC9, RPUSD3, KCNJ12, SPATA31D1, REG3G, FPGT-TNNI3K, SMIM15, SPP2, TRAPPC14, PMAIP1, AICDA, RHOBTB1, HTR1B, LRRC4C, FBXO28, PLPPR1, SRGAP1, C3AR1, RGS10, ZFHX4, STK17A, PDE10A, BTBD2, SYNM, SIRT1, MAFB, COBL, HECW1, SCAMP1, RNF144B, SLC24A5, KSR2, SLFN12L, TFB1M, TLE4, MYOD1, MCC, SCNN1G, NRG2, POMP, CCDC70, KIAA1755, SMAD6, ATP8A1, STXBP6, ACADM, EXOC4, DNAJC30, TFAM, INTU, TLX3, ANKFN1, CRYZ, TESPA1, DCD, PPIC, PRELID2, CNTNAP2, HMGCLL1, STAG3, VSTM2L, PLD6, SLC7A1, CSRP3, MYCBP2, KCNF1, MRGPRX1, FZD5, BEGAIN, CASZ1, XYLT1, RAI14, ZNF626, SH3D19, ASB8, NIPSNAP3A, TMEM120B, MRGPRG, TET3, AXIN2, SSTR4, ADGRB3, RARRES1, ZNF703, FHIP1B, KCNK12, BPTF, ZBTB26, GCOM1, NCAM1, ZNF717, TMEM267, CACNA2D1, PIAS2, DEFB112, VSTM5, RAD23B, FGGY, POP4, OTULINL, LHX5, DRC2, DRD5, ANKRA2, LINGO2, RASGRP3, LRRC8B, RP1, UGCG, SMOC1, ACTBL2, EIF4A3, MYOCD, APOB, NUP205, FER, LMCD1, TSC22D2, TTLL3, DNAH5, DNAJB14, HAO1, FOXN2, POM121L12, ACTG2, SYT14, CPXM2, SLC15A5, GNL2, MOCS1, CDCA7, HNF4G, ATP8A2, CADPS, FCHO2, CD96, SORL1, STX12, WT1, CHST11, DSCAML1, PDGFD, SLC6A11, COPB2, DPYD, ROBO1, PITPNC1, PRKAG2, COL25A1, CHRNA7, SUN1, MAP2K3, GIMD1, PDGFC, SGPP2, RCN1, CFAP61, RCN2, GRM5, UQCRFS1, CD82, PLIN2, KLF12, COPS6, ANXA2R, RFXAP, NETO2, ST3GAL1, MYO10, MGST2, PIK3C2B, MPDZ, FARS2, UTP18, ERAP1, PKP2, CCDC38, AMER3, FNDC3B, CCN6, GPR176, SLC22A16, GRTP1, TFAP2D, THAP1, ADCY9, CDO1, STX1A, DOCK4, USP39, TNIK, DYNC2I1, TENM4, FTO, COL27A1, BTF3, HS6ST1, MAF, HSDL2, MBLAC1, PTPN5, ALK, TP73, ASTN1, LYG1, EMP1, LHX4, THRB, GRXCR1, RUNX1, CPQ, ATF2, GPT2, GRIA1, ZDHHC13, SMAP1, GOLGA7, PPP1R8, SLC22A2, ADGRA3, BEND4, DUSP29, MGARP, URGCP-MRPS24, FAM204A, ADAMTS5, TPH2, NAV2, TLE1, ZFAT, ING5, FIG4, SLC2A9, TSPAN5, EIF2AK4, NINJ1, TMEM154, PPFIA2, TOX4, LACRT, SGCG, ZC3HC1, CALM2, BABAM2, ADAMTS20, BOK, AEBP2, PARD3B, ARHGEF28, HSD17B3, ACE, HDAC4, SH3BP5, SPTY2D1, BSPRY, SLC36A2, AASS, KCTD16, SLC13A1, FREM3, HPD, SNRK, H1-7, FLCN, GRM8, DNPEP, RPP30, BAZ1A, ZBBX, C1orf94, DNTTIP2, SULF1, ATL2, EVC2, UTP11, PDCL, SPACA7, POMGNT2, FABP5, CTBP2, KCNMA1, MBL2, COPS8, SYNDIG1L, FXYD6-FXYD2, ADAM20, AQP11, SFTPB, PDSS2, INHBA, CHLSN, OTOG, INTS10, ACAP2, CEACAM7, PAIP1, DCN, FGF14, WNK2, RNF183, KIF4B, ROBO2, ELMOD1

Column: 41467_2019_9773_MOESM32_ESM.xlsx-Supplementary_Dataset_29-Unnamed_1
Caption: genes affected by the same association signals in each cell type analyzed (Supplementary Data **29**)  Supplementary data 29
Genes (118): CXCR4, PLEK, LEF1, PLEC, GSDMB, IL7R, NPEPPS, HECTD4, LPP, CLCN6, PLXNC1, ERG, CD48, SLC6A16, CISD2, IL2RA, CSF2RB, SMARCA4, PVR, TEC, CD58, EPS15L1, MAPK1, STAT3, TRAF3, PTPRK, RUNX3, PPA2, IQGAP1, GRAP2, ATXN1, GALC, TNFRSF14, ZBTB38, CHST12, ZGPAT, MCM9, PKIA, BACH2, RAPH1, AFF1, GDPD3, TNFAIP8, LMAN2, MALT1, MPHOSPH9, NDFIP1, RGS1, ANAPC1, ETS1, CIMAP1B, SART1, UBASH3B, PHGDH, MADD, LRRC31, MYB, STK38, CD5, VMP1, NDNF, TSFM, BCAS1, CCR4, RRAS2, IRF5, GRB2, JAK1, TENT4A, DDX6, NANS, ZMIZ1, JADE2, TNFSF14, LBH, ELMO1, FLAD1, LIMK2, CENPO, PUS10, NLRC5, ARHGAP31, CLEC16A, MAST3, IQCB1, HHEX, ZFP36L1, CMC1, KIF21B, RREB1, MAP3K14, FOXP1, SYPL1, EVI5, TOX2, FCRL1, PLCB3, TNFRSF25, CAMK2G, DPH5, SP140, CBLB, TAGAP, ZC3HAV1, CD40, PRR5L, DYNLRB2, CTSH, INTS8, UBE2D3, ZNF746, CD200R1, ANKRD55, LCK, IFITM3, MARCHF1, GGNBP2, BATF

Column: 41467_2019_9773_MOESM32_ESM.xlsx-Supplementary_Dataset_29-Unnamed_2
Caption: genes affected by the same association signals in each cell type analyzed (Supplementary Data **29**)  Supplementary data 29
Genes (125): SP110, AHI1, TNFRSF1A, FLAD1, SCO2, FAM184A, C3, IDE, ELMO1, PLCB3, CAMK2G, MYNN, NCF4, TENT4A, TNFAIP8, MARCHF1, CENPO, PHGDH, VANGL2, FLVCR2, RREB1, CAPSL, LIMK2, KIF21B, DYNLRB2, CLCN6, NDFIP1, UBASH3B, PLEC, ETS1, EPS15L1, SLC6A16, SART1, CTLA4, SLC30A7, DDX6, CHST12, ZBTB38, LBH, BACH2, MERTK, EVI5, TSFM, GRB2, RGS1, MAP3K14, HECTD4, NLRC5, TNFRSF25, IQCB1, RRAS2, SPRED2, PKIA, THSD7B, JAK1, IL15RA, LPP, CBLB, GSDMB, FAM167B, ZFP36L1, GLB1, LMAN2, PVR, SENP7, STK38, ZMIZ1, PTPRK, IL12A, KCP, ZNF746, CTSH, GGNBP2, CLEC16A, SLC12A5, CD58, CMC1, MPHOSPH9, TM9SF2, BCAS1, VMP1, TRAF3, BCL10, MALT1, FOXP1, MAST3, CACNA1I, ARHGAP31, HOXA1, GDPD3, INTS8, NANS, NPEPPS, CD200R1, JAZF1, TAF3, JADE2, SANBR, PRR5L, CD226, NDNF, CD5L, CLEC2D, ATXN1, ERG, MAPK1, CD5, TOX2, SYF2, SMARCA4, PLXNC1, RSPH3, STAT3, GALC, IFITM3, TEC, CISD2, ZC3HAV1L, UBE2D3, ZGPAT, FBXO48, PPA2, IQGAP1, SYPL1, MADD

Column: 41467_2019_9773_MOESM32_ESM.xlsx-Supplementary_Dataset_29-Unnamed_3
Caption: genes affected by the same association signals in each cell type analyzed (Supplementary Data **29**)  Supplementary data 29
Genes (123): PTPRK, FLAD1, DARS1, ZNF746, ERG, SYPL1, CLEC2D, ZBTB38, GRB2, PLXNC1, MARCHF1, PPA2, AHI1, CBLB, MPHOSPH9, TNFRSF25, GSDMB, CMC1, EVI5, TRAF3, SMARCA4, GDPD3, GGNBP2, C1orf52, C3, ELMO1, STK38, SCO2, IL15RA, WWOX, UBASH3B, NLRC5, CLEC16A, ATXN1, CACNA1I, ARHGAP31, IQGAP1, CD58, BACH2, MALT1, CD5, NDFIP1, CHST12, RRAS2, DPH5, CLCN6, TNFAIP8, SANBR, SYF2, BCL9L, SPRED2, ZC3HAV1L, HECTD4, IGSF23, IDE, JAK1, TM9SF2, GLB1, FBXO48, EPS15L1, SP110, FOXP1, FAM184A, CAMK2G, FAM167B, LPP, IFITM3, STAT3, PLEC, ZMIZ1, VMP1, RGS1, MAP3K14, NDNF, PKIA, MAST3, ZFP36L1, PRR5L, RREB1, TENT4A, MADD, NCF4, CISD2, SART1, IL12A, JAZF1, HOXA1, CD200R1, ANAPC1, GATA3, TOX2, INTS8, LMAN2, IL7R, UBE2D3, MYNN, NPEPPS, CACNA1S, GALC, TEC, TSFM, RSPH3, VANGL2, NANS, BCAS1, CTLA4, FLVCR2, KCP, PLCB3, PHGDH, IQCB1, ETS1, TNFRSF1A, STAT4, JADE2, CD226, MAPK1, LIMK2, SLC6A16, SLC12A5, CTSH, CENPO, LBH

Column: 41467_2019_9773_MOESM32_ESM.xlsx-Supplementary_Dataset_29-Unnamed_4
Caption: genes affected by the same association signals in each cell type analyzed (Supplementary Data **29**)  Supplementary data 29
Genes (126): LEF1, HOXA1, DPH5, AFF1, IFITM3, TRIM71, TRAF3, SLAMF1, IL7R, HECTD4, ELMO1, ZNF746, MADD, ERG, PHGDH, BCAS1, UBASH3B, NANS, CLEC16A, CTSH, SMARCA4, MYB, TSFM, ZC3HAV1, LPP, CD226, IL2RA, CXCR4, UBE2D3, KIF11, MCM9, JADE2, SART1, BACH2, INTS8, CISD2, PRR5L, SP140, PLXNC1, PLEC, ZBTB38, NDFIP1, ETS1, RUNX3, IQGAP1, ANKRD55, CAMK2G, PDE3B, CLCN6, MAP3K14, TAGAP, C1orf52, TNFAIP8, FOXP1, TNFRSF25, LIMK2, SPRED2, SLC12A5, KIF21B, ATXN1, PLCB3, CD28, CD5, CMC1, TNFRSF14, JAZF1, TNFRSF1A, VMP1, STK38, PLEK, BATF, STAT4, MYNN, LMAN2, SLC6A16, IL12A, NLRC5, TM9SF2, MPHOSPH9, MARCHF1, TENT4A, CENPO, CD200R1, IQCB1, PPA2, GGNBP2, DDX6, EVI5, TOX2, DYNLRB2, GALC, GRAP2, JAK1, CD58, ZFP36L1, RGS1, TNIP3, LCK, ZMIZ1, FLAD1, MALT1, ARHGAP31, EPS15L1, GRB2, LBH, SANBR, PTPRK, TXK, CHST12, CSF2RB, IRF5, TNFSF14, MAST3, CBLB, STAT3, GDPD3, PVR, MAPK1, PKIA, MERTK, NPEPPS, GATA3, RREB1, GSDMB, FCRL2, SYPL1

Column: 41467_2019_9773_MOESM32_ESM.xlsx-Supplementary_Dataset_29-Unnamed_5
Caption: genes affected by the same association signals in each cell type analyzed (Supplementary Data **29**)  Supplementary data 29
Genes (127): HECTD4, TCF7, CD48, IL7R, TNFRSF1A, TOX2, SYPL1, MPHOSPH9, PLEK, ANAPC1, MARCHF1, ZNF746, SP140, LCK, PLEC, MALT1, LBH, GALC, PLXNC1, CD6, HOXA1, IDE, TENT4A, BATF, TNFSF14, CISD2, IQCB1, STAT4, IL12A, SMARCA4, CAMK2G, NANS, DIPK1A, STK38, MCM9, GATA3, SPRED2, LEF1, NLRC5, TRAF3, MAP3K14, SART1, JAZF1, ANKRD55, RGS1, PTPRK, FCRL3, SLC6A16, GSDMB, PHGDH, TNFAIP8, MYNN, NPEPPS, ARHGAP31, ERG, NCF4, KIF21B, ETS1, IL2RA, PPA2, TXK, FLAD1, INTS8, NDFIP1, ZC3HAV1, TSFM, WWOX, AFF1, MAST3, CD58, PVR, VMP1, TAGAP, IFITM3, CLEC16A, CD28, MAPK1, CD226, GLB1, IRF5, UBASH3B, STAT3, VEGFB, TNIP3, DDX6, BCL10, DPH5, JAK1, RRAS2, SCO2, ZMIZ1, ATXN1, LMAN2, PUS10, IQGAP1, CTSH, BACH2, UBE2D3, LIMK2, EPS15L1, TNFRSF25, CENPO, ELMO1, MADD, CBLB, ZBTB38, SENP7, BATF3, GRAP2, MYB, ZFP36L1, BCAS1, PKIA, GDPD3, CD200R1, RUNX3, FOXP1, EOMES, CLCN6, LPP, ZGPAT, SLC12A5, TNFRSF14, GRB2, RREB1, GGNBP2, PRR5L

Column: 41467_2019_9773_MOESM32_ESM.xlsx-Supplementary_Dataset_29-Unnamed_6
Caption: genes affected by the same association signals in each cell type analyzed (Supplementary Data **29**)  Supplementary data 29
Genes (114): SART1, ZMIZ1, ERG, CAMK2G, LBH, SP140, NPEPPS, KASH5, TENT4A, ZNF746, UBE2D3, BACH2, CBLB, IRF5, CD28, MAPK1, STAT3, ZBTB38, AFF1, LIMK2, GRB2, GALC, CD48, DPH5, IQGAP1, ANAPC1, MAST3, NANS, TNFAIP8, PPA2, MAF, BATF, MARCHF1, NDFIP1, CD58, FOXP1, GSDMB, PVR, CD226, ZNF697, MPHOSPH9, SPRED2, NCF4, ETS1, HOXA1, SYPL1, ZFP36L1, SENP7, MALT1, PLEC, CD6, CENPO, STAT4, DIPK1A, CD200R1, TXK, EPS15L1, IL12A, GATA3, FLAD1, IL7R, RGS1, TOX2, ATXN1, PUS10, TRAF3, MCM9, IQCB1, TNFSF14, PTPRK, MYB, ZC3HAV1, BATF3, TAGAP, HECTD4, TSFM, DDX6, LEF1, INTS8, RUNX3, IDE, RRAS2, NLRC5, CTSH, VEGFB, PLXNC1, TNFRSF1A, GGNBP2, KIF21B, PRR5L, ARHGAP31, IL2RA, UBASH3B, CMC1, JAK1, TNIP3, PPP4C, CLCN6, LCK, GRAP2, KEAP1, MADD, RREB1, CLEC16A, GLB1, ELMO1, PLEK, IFITM3, MAP3K14, TCF7, STK38, ANKRD55, CIMAP1B, LMAN2

Column: 41467_2019_9773_MOESM32_ESM.xlsx-Supplementary_Dataset_29-Unnamed_7
Caption: genes affected by the same association signals in each cell type analyzed (Supplementary Data **29**)  Supplementary data 29
Genes (115): ATXN1, PTPRK, TXK, CMC1, CD28, IL7R, CAMK2G, ETS1, TNFAIP8, SMARCA4, IDE, PUS10, CCR4, AFF1, STK38, SPRED2, SPON1, FLAD1, ERG, MPHOSPH9, TCF7, LEF1, CLCN6, ELMO1, RUNX3, VMP1, SENP7, MAST3, IRF5, GRAP2, MYNN, NDFIP1, MADD, KIF21B, CBLB, PHGDH, IL12A, RGS1, IL2RA, CIMAP1B, MCM9, CTSH, GDPD3, CLEC2D, CENPO, ZC3HAV1, PPA2, NPEPPS, LCK, EPS15L1, INTS8, ZBTB38, PKIA, PLEC, STAT4, TNFRSF1A, GGNBP2, UBASH3B, BATF, CD58, SP140, ZNF746, RREB1, ANAPC1, IQCB1, FOXP1, TAGAP, DPH5, AHI1, JAK1, SYPL1, UBE2D3, MAP3K14, CD6, MAPK1, BACH2, IQGAP1, LMAN2, NLRC5, GSDMB, HOXA1, ZMIZ1, ZFP36L1, TOX2, MALT1, STAT3, GRB2, DDX6, CD48, PVR, CD226, TNFSF14, BATF3, IFITM3, WWOX, ARHGAP31, TNIP3, SLC6A16, NCF4, SART1, GATA3, LIMK2, PRR5L, HECTD4, TRAF3, CLEC16A, TSFM, ANKRD55, PLXNC1, PLCB3, CD200R1, LBH, TENT4A, NANS, MARCHF1
